Paper: PMC11320880
Source: Rummagene, which extracts columns of genes from supplementary tables. Genes are given as human symbols even where the study used another organism, and not in the table's order.

Column: 40478_2024_1841_MOESM1_ESM.xlsx-Suppl_Table_2_mbat-combo_resu-Unnamed_0; 40478_2024_1841_MOESM1_ESM.xlsx-Suppl_Table_2_mbat-combo_resu-Unnamed_1
Genes (27): ACBD4, ARHGAP27, ARL17B, C1QL1, CRHR1, DCAKD, DSCAM, DYRK1B, FBL, FCGBP, FMNL1, HEXIM1, HEXIM2, KANSL1, KIF18B, LINC02210-CRHR1, MAP3K14, MAPT, NMT1, NSF, PLCD3, PLEKHM1, SPATA32, SPPL2C, STH, WNT3, WNT9B
